Paper: PMC7817100
Gene lists read by software from the paper's tables and supplementary files (Rummagene). Names were converted to human gene symbols, whatever the organism studied; row order is not kept.

Column: abd6535_Tables_S20_to_S22.xlsx-TableS20_Summary_all-Unnamed_3
Caption: Table S20
Genes (56): ABCG8 CCR5 TLR7 NOD2 IRF4 CCR4 TLR3 SLC22A4 BLTP3A IL10 MPO OCA2 PNLIPRP2 SLC22A5 KITLG HLA-DQA1 TNF SLC24A4 TYR SH2B3 RIPK2 PIGU ANKRD11 RALY TLR8 IRAK4 CR1L SLC45A2 TLR9 IFNL1 CASP12 HLA-DRA TLR2 BNC2 TGFB2 HNF4A XKR6 TNFSF15 TLR1 CD209 SLC24A5 MACO1 HERC2 MC1R ASIP TOLLIP NAT2 DEF8 TLR10 TLR4 TUBB3 TTC39B DNAH11 TYRP1 MCM6 TLR6
